Gene lists read by software from the paper's tables and supplementary files (Rummagene). Names were converted to human gene symbols, whatever the organism studied; row order is not kept.

Genes (15): AKT1 CASP3 CCL2 CXCL10 CXCL8 ICAM1 IFNG IL10 IL1B IL2 IL4 IL6 MPO SELE VEGFA
Column: fphar-16-1614561.nxml-TABLE_4-Name

Paper: PMC12558865
